Paper: PMC12222552
Gene lists read by software from the paper's tables and supplementary files (Rummagene). Names were converted to human gene symbols, whatever the organism studied; row order is not kept.

Column: 41598_2025_Article_4705.nxml-Table_11-Function; 41598_2025_Article_4705.nxml-Table_12-Function
Genes (10): ATP5PF, F10, F11, F12, F2, F3, F5, F7, F8, F9
